Paper: PMC11992793
Gene lists read by software from the paper's tables and supplementary files (Rummagene). Names were converted to human gene symbols, whatever the organism studied; row order is not kept.

Column: 12967_2025_Article_6436.nxml-Table_1-Symbol
Genes (10): NASP, GLA, TRIP11, CTPS1, THBS1, PDLIM2, FXYD1, CTSD, CMTM3, EFHD2

Column: 12967_2025_Article_6436.nxml-Table_2-Symbol
Genes (11): CTSH, PDLIM4, SMURF1, BCS1L, PDLIM2, EFHD2, GSTT2, PSAP, STOM, ARIH1, HTRA1
